Gene lists read by software from the paper's tables and supplementary files (Rummagene). Names were converted to human gene symbols, whatever the organism studied; row order is not kept.

Genes (16): APRT AXIN2 BRPF3 CFL1 CYB5R3 ELAVL1 KIFC1 NDUFC2 NOX1 PHYH POLE4 PTGES3 RBBP9 RXRB SMG6 WEE1
Column: 41417_2024_824_MOESM1_ESM.pdf-3-Unnamed_0

Paper: PMC11489082
